Gene lists read by software from the paper's tables and supplementary files (Rummagene). Names were converted to human gene symbols, whatever the organism studied; row order is not kept.

Genes (490): RTN4RL1, FCGRT, BTF3, RNF123, DCDC2, PAX4, DPT, POLR3A, AKAP1, KLHDC8A, NR2F1, ZNF536, PIH1D1, OPA3, PRKCE, ZEB2, UBALD2, TMUB1, DPH1, BCL2L12, KCNMA1, ADSL, WWC1, PPARGC1A, SDCCAG8, KRABD3, RESP18, SV2B, FABP3, TXNL4B, MACF1, NTRK2, BRINP2, CCSER2, ZIC1, EPAS1, CAMKV, PDE12, NUDC, NPAS3, APPL1, TMEM171, DSTYK, DACT3, WDTC1, ACTR3C, SCN3A, CSMD3, FBXL17, TUSC2, MEF2C, FREM3, SKAP1, BEND5, TEAD2, GPR161, CD164L2, SERINC2, ZNF862, CHPF, GHITM, FUZ, SNX10, TTLL7, SND1, AKT1S1, NEBL, PCSK1, ZNF398, IL4I1, ATP13A5, GNG8, ISL1, NOVA2, IRF3, NOSIP, SIX5, ARMC3, MARK1, PGAP3, SKAP2, HHIP, TRIM65, SFT2D2, HTR1B, RHOQ, HP, YTHDF3, CASKIN2, TMEM222, EXOC6, NFKB2, MPZL1, C19orf12, ARHGAP35, PRR12, PGAP1, TIPRL, NME7, INKA1, ZNF212, GALK1, XCL2, ZNF462, HEYL, CD34, LSM12, ADCY10, PIK3R1, PMFBP1, BNC2, PPFIA3, ATG9A, CDHR1, GIMAP6, RPP14, HYAL2, TMEM101, OXCT2, FZD2, PPM1N, NFASC, ARF5, ACSL6, NT5C1A, SNRNP40, AGTR1, DYNC1I1, TTC39C, NUDT12, FKRP, VPS33B, ATP1B3, RAPGEF6, AKAP6, ZMYND10, GIMAP8, ABCE1, ATXN1, RHBDD1, LRRC61, CCDC8, MON1A, ALDH16A1, KCNK10, CGB7, KLHDC10, SOX4, NAGS, ARHGEF3, VCL, DHX38, MEST, TRIM66, HCRTR1, FCHO2, FOXG1, HDGFL1, GIMAP4, IGFL2, DMWD, EML2, SDHAF3, MLLT10, MAP3K6, IFRD2, MST1R, SLCO3A1, TFDP2, CALM3, SKIDA1, NPAS1, TMEM161B, ELAVL4, SCPEP1, SLC1A5, GRN, FOXD1, IRF2BP1, OSBPL1A, DMPK, FAM171A2, G0S2, ASB16, EBF3, CNTN2, PTPRT, RGR, TRAIP, CACNB1, HDAC5, SLMAP, HES1, PTPRM, GMPPB, SAE1, DNAJC1, PEF1, GTF3C3, PPIE, ATG9B, MAPK8IP2, TBC1D31, LRRN2, BLID, SPATA6, RUNDC3A, SMIM21, RBMS1, ISLR, CCDC9, SPOCD1, RPA1, PNKP, PXK, PABPC4, ARHGAP15, FNIP1, KCTD6, GOLM1, CAMK1G, MED1, USP47, ATP6V0E2, PPP1R1B, LSMEM2, DCAF6, SLC6A16, HRC, SF3B1, DLX6, DNASE1L3, GIMAP1, EFNA5, ZIC4, NUB1, RRAS, RABL2B, ISCA1, BMI1, FSCN3, PPP4C, FIGN, BEND4, MFF, SPAG6, CD37, CRIPT, ADGRB2, BMP8A, KASH5, TSHZ1, GPR3, NANOS2, TMUB2, SRM, ZCCHC17, STRN, CHD7, HYAL3, TNPO1, RBM6, CDKAL1, PLXNA2, NPRL2, SLC4A1, LIN7B, RNF7, C19orf73, PTPRN, PIGF, TINAGL1, PRRG2, TENT5B, ZNF366, LASP1, GNAI2, VASP, TRAF3IP3, LRIT2, C1orf74, KCNH2, GK5, QTMAN, PTP4A2, ERCC1, FASTK, TSKS, PRMT1, UBA7, LEP, ASB14, HROB, NKAIN1, KLF7, SOX2, MYPOP, DLX5, OVCA2, MICAL2, SLC25A26, GRK7, BBC3, GIPR, GYPE, AGAP3, AKIRIN1, WASF2, AGBL4, KLHL7, STMND1, RHOBTB2, SLC25A13, PEG10, RBM5, TRNP1, MED25, ADM5, SYTL1, ATXN7L3, RCN3, RARRES2, TMCC2, ASIC3, SMYD4, FGR, ZNF467, RIC3, PROX1, ARF4, FCN3, LRRC4, CCNE1, RPS11, HESX1, KCND3, SEMA3F, MPC2, PTH2, IL17RD, SDC3, TUBA4A, PIP4K2A, AMIGO3, IGFL4, SPATA7, LAMB3, PLEKHF1, DNAH12, CPB1, RTN2, DERL1, ZBTB38, C2orf66, ZNF425, BSN, SLC30A9, CCDC61, DENND6A, PTGIR, MFHAS1, JAZF1, ANKRD44, GMPR, PRKD2, GPR4, QPCTL, ZNF783, GLRX3, SMARCD3, PDHB, ATP1B1, RABL2A, LRIT1, LRRC15, ABCB8, AGTPBP1, COMMD3-BMI1, POP4, CSRNP3, PUM1, SNRNP70, KHDRBS1, SYMPK, MPP2, AHDC1, TBC1D17, RPL13A, GALNT18, UBTF, SLC4A2, PRKACB, EBF1, LAPTM5, AP2A1, GIMAP2, FBXO46, TNRC6B, REPIN1, URI1, SCAF1, SLC25A39, RASA2, CCDC181, PBX1, SLC5A9, ETV1, NEUROD2, SLC4A3, RSPH6A, TMEM39B, SOCS5, ANAPC10, AP2S1, PTGR3, PELI2, PPP1R3B, GOLGA4, IRS1, BLZF1, HIC1, ZNF407, TBX19, RBBP5, NOS3, MIEN1, COL16A1, ZNF746, HYAL1, TNKS, GIMAP5, MST1, TRPM4, COMMD3, ZC3H4, FLT3LG, SLIT2, MSRA, EGLN3, MSRB2, NRSN1, IP6K1, GIMAP7, SOX5, FLNB, TMEM198, APEH, ASIC4, MSI2, ST8SIA2, PTOV1, RBM28, HIF3A, TMEM176A, ABHD6, ZFHX3, ZNF775, SLC9A1, HPR, ZNF282, TMEM176B, GCC1, TMEM160, STAC2, GYPB, PGLYRP1, FOSB, ZHX2, C9orf153, CPT1C, CDK5, GRID1, HSD11B1, STRN4, NAA35, SLC17A7, GLT1D1, PPP5C, IFI6, HPCAL4, FAM174B, ERI1, ABCB6, SIX3, SNRPD2, GYPA, ATP6V1E2, ANKZF1, ASTN1, G6PC3
Column: 13059_2023_3142_MOESM1_ESM.xlsx-Table_S18-Gene
Caption: We applied this method to context-matched H3K27ac and chromatin accessibility profiles across **1**  Additional file 1: Supplementary Tables 1-26

Genes (295): PCSK1, TNRC6B, ADSL, HIC1, PGLYRP1, CCDC61, AGBL4, AHDC1, JAZF1, ZC3H4, SLC17A7, GRIK5, GLT1D1, MLLT10, TMEM161B, NPAS3, HES1, HRC, BTF3, C19orf73, BLID, TIPIN, MPI, FOXG1, ISL1, DACT3, SPAG6, DAOA, KCNK10, SND1, SPATA6, SS18, ZFHX3, GSTM5, MSRA, SAE1, BBC3, ARGLU1, RPL4, GSTM3, UBL7, RAPGEF6, PEX3, PPM1N, MMP16, BCL2L12, FBXO46, RHBDD1, PIP4K2A, ARHGAP35, AP2S1, CCDC9, IGFL4, PPFIA3, SLCO3A1, GMPR, EBF1, GYPA, FUZ, SNX10, AKT1S1, EFNB2, GNAI3, FNIP1, POC1B, CPT1C, TRNP1, PRKACB, GJE1, TSKS, SMG6, TBC1D17, HPR, SNAPC5, ST8SIA2, RPS11, CRIPT, ETV1, WDTC1, CD164L2, FAM174B, SLC6A16, RRAS, STMND1, FSCN3, GPR3, ELAVL4, SDHAF3, CABYR, ZNF366, BEND5, PLEKHF1, LMAN1L, SIX5, ZNF521, DUSP6, SKAP2, AMPD2, QPCTL, GYPE, CGB7, PEG10, ASTN1, PRR12, AIG1, CHD7, TTLL7, PIGF, ARF5, CSF1, TENT5B, SNRPD2, SPATA7, LIN7B, RBM28, LRRC15, PTH2, MEF2C, NEBL, TMEM222, TMEM160, MED25, TSHZ1, KASH5, VPS33B, KLF7, SYMPK, CYP1A1, PRKD2, ULK3, ATXN1, EDC3, AHCYL1, SNRNP70, TXNL4B, POP4, LRRC4, IRS1, VEZF1, GALNT4, GBE1, SYTL1, LEP, OPA3, SLC9A1, DLX6, CDKAL1, NANOS2, PROX1, OGFOD1, IRF3, CCNE1, PAX4, DIS3L, GLRX3, ANAPC10, PTOV1, GNG8, SEMA7A, RPL13A, GCC1, BRINP2, PPP5C, ZWILCH, IFI6, ABCE1, SLIT2, HRH4, PPARGC1A, DNAJC1, DLX5, BMI1, TMEM171, ZEB2, EBF3, ACSL6, HP, FLT3LG, FKRP, GPR61, NPAS1, FCN3, CSK, MFF, AP2A1, PRRG2, MYPOP, HIVEP2, ZNF462, SIX3, VASP, ZNF407, MAP3K6, PNKP, PTGR3, ATP13A5, SCAMP2, SLC25A13, ADAT2, ARMC3, WWC1, TNPO1, ALDH16A1, VTA1, NR2F1, SRM, FOSB, IMPACT, STRN4, IGFL2, RTN2, TEAD2, C19orf12, RCN3, DYNC1I1, SKIDA1, HIF3A, CYP11A1, SMIM21, KMT2D, ERCC1, NOVA2, NRSN1, PRKCE, MAP2K1, ARHGAP15, PAPPA, CCDC8, GIPR, FREM3, RHOQ, EPAS1, TTC39C, SKAP1, TAF4B, SLC1A5, PRMT1, EML2, EGLN3, COMMD3, OSBPL1A, ATP6V1E2, GPR4, CD37, CCDC39, CALM3, GSTM1, GSTM4, PTPRT, ADM5, CELF4, FCHO2, TRPM4, SLC25A26, PIH1D1, YTHDF3, RHEBL1, WASF2, RSPH6A, SOX4, DMPK, GSTM2, SLC5A9, ARID3B, NOSIP, QTMAN, SCAF1, COX5A, BNC2, HHIP, ZNF536, FAM219B, URI1, SOCS5, RBMS1, NUDC, PMFBP1, DMWD, IL4I1, SV2B, COMMD3-BMI1, DHX38, FOXD1, GYPB, IRF2BP1, DCDC2, HDGFL1, CLK3, FGR, MSRB2, CPLX3, RPP25, AKAP6, FCGRT, PTGIR
Column: 13059_2023_3142_MOESM1_ESM.xlsx-Table_S20-Gene
Caption: We applied this method to context-matched H3K27ac and chromatin accessibility profiles across **1**  Additional file 1: Supplementary Tables 1-26

Genes (551): ZCCHC17, VEZF1, ASIC4, MAPK8IP2, LAMB3, AGTPBP1, TFDP2, DNAJC1, IGFL4, IRS1, COMMD3-BMI1, NR2F1, USP47, ZNF467, TMEM161B, SLC1A5, ZIC1, AKAP6, FBXO46, TNKS, IRF3, ZC3H4, ACSL6, LRRC15, AMIGO3, PRMT1, CCSER2, BRINP2, RABL2B, RTN4RL1, DHX38, NUB1, CNTN2, DNAH12, MPI, HIVEP2, NOS3, C1orf74, NUDT12, GPR161, GSTM5, PTOV1, ERI1, NANOS2, LMAN1L, SCAF1, PDHB, SRM, SMG6, GIMAP7, ETV1, NEUROD2, ZNF425, MAP2K1, EFNB2, PAX4, SFT2D2, ARID3B, SLC9A1, SKIDA1, AP2A1, PGLYRP1, PTGR3, GYPA, UBA7, ACTR3C, XCL2, MST1, ZWILCH, LASP1, URI1, PTP4A2, OGFOD1, NAGS, CRIPT, ISL1, SLC4A1, POLR3A, FKRP, MPP2, ADM5, INKA1, GLRX3, SLC5A9, MIEN1, IP6K1, QTMAN, NPAS1, HTR1B, PIH1D1, AGBL4, HES1, HYAL3, CYP11A1, ABCB8, GSTM1, AMPD2, IL17RD, APPL1, CD37, BSN, TRIM65, GRID1, AHDC1, ABHD6, CPT1C, TNRC6B, FGR, PPM1N, PAPPA, CHPF, HROB, MICAL2, PABPC4, STRN, PLXNA2, RPL13A, SLIT2, AGTR1, ZEB2, ELAVL4, PCSK1, HPR, CACNB1, NOVA2, GMPPB, FOXG1, CGB7, PTH2, ASB16, AHCYL1, APEH, TMEM222, ASB14, NKAIN1, RBMS1, SPATA6, CSMD3, C2orf66, PEX3, RHOQ, FUZ, COX5A, NAA35, MSRA, DACT3, HHIP, SLC4A3, RARRES2, GYPE, LSMEM2, FREM3, PIK3R1, MON1A, NPRL2, SPOCD1, ATP6V1E2, CELF4, RHOBTB2, TMUB1, PDE12, PLEKHF1, BBC3, HRC, ZNF366, GPR3, MSI2, DUSP6, HDGFL1, CLK3, CCDC8, COL16A1, RGR, AKAP1, CCDC181, CCNE1, TMEM198, FOSB, POC1B, FOXD1, ANAPC10, RBM6, KRABD3, CDK5, CPLX3, EDC3, ANKRD44, GMPR, RIC3, TMEM176B, DAOA, GRK7, HIC1, DIS3L, SMIM21, KLF7, RPA1, ZNF212, RBBP5, LIN7B, FAM219B, GSTM2, KCNMA1, EBF3, BEND5, GALNT4, IGFL2, MACF1, PTPRT, KCTD6, PRR12, JAZF1, SERINC2, ADCY10, MAP3K6, ZNF746, UBTF, ABCE1, ZMYND10, HYAL1, ARHGEF3, G0S2, GTF3C3, SNRNP40, ZNF398, MEF2C, GJE1, FCGRT, TUBA4A, KCND3, SLCO3A1, KCNK10, GIMAP1, REPIN1, GIPR, ATG9B, RNF123, CCDC39, IFI6, GSTM3, SDC3, LEP, SCN3A, RABL2A, TINAGL1, ARF4, ANKZF1, TUSC2, ATP1B3, SYMPK, EPAS1, PIP4K2A, DLX6, TSHZ1, PNKP, ZNF775, DSTYK, CPB1, TNPO1, PROX1, STAC2, DPH1, NUDC, POP4, KHDRBS1, HESX1, HSD11B1, AGAP3, MFHAS1, RBM28, GLT1D1, SKAP2, GIMAP5, EFNA5, OVCA2, GIMAP8, RESP18, BMI1, SND1, IL4I1, RRAS, IFRD2, PPP4C, TMEM160, ZBTB38, FNIP1, TBC1D31, RHEBL1, SS18, PPP5C, RASA2, TMEM171, FASTK, SMYD4, MED25, QPCTL, ZNF862, DYNC1I1, VCL, SLC25A39, COMMD3, LRIT2, LRIT1, WASF2, CAMK1G, RPL4, PRRG2, MEST, CDHR1, GNAI3, OSBPL1A, ERCC1, ATP1B1, GBE1, PRKD2, TENT5B, TIPRL, HYAL2, ZIC4, RNF7, AKIRIN1, SIX5, TBX19, HPCAL4, VASP, ST8SIA2, TXNL4B, SOX4, PUM1, EML2, SOCS5, LSM12, SLC30A9, STMND1, SNRNP70, GRIK5, ZNF521, GALK1, EXOC6, SLC6A16, CCDC9, DERL1, DLX5, SOX5, RTN2, DMWD, UBALD2, FAM171A2, PPIE, OPA3, ULK3, PGAP1, TRNP1, FCN3, LRRC4, AP2S1, TRIM66, ADGRB2, PPARGC1A, BTF3, PMFBP1, BEND4, MSRB2, PRKCE, RPP25, KMT2D, SNAPC5, TIPIN, FCHO2, GIMAP6, FAM174B, ZFHX3, GPR61, PTGIR, EBF1, ATG9A, ATP13A5, ARF5, VPS33B, ZNF282, KLHDC8A, BCL2L12, NPAS3, UBL7, C9orf153, ZHX2, MPZL1, MED1, NME7, NFKB2, GIMAP4, LRRC61, TSKS, GALNT18, ZNF462, ISCA1, KCNH2, CCDC61, NTRK2, RPP14, GPR4, SNX10, SPATA7, SV2B, TRPM4, ATXN7L3, CYP1A1, FSCN3, MYPOP, PBX1, MFF, CSK, SMARCD3, DPT, HDAC5, GSTM4, GNG8, SOX2, SAE1, DENND6A, FZD2, SEMA7A, DNASE1L3, GYPB, SNRPD2, PPP1R1B, SCPEP1, ASIC3, SYTL1, BNC2, WWC1, LRRN2, TTC39C, ZNF783, STRN4, PGAP3, CD164L2, CHD7, ALDH16A1, ARHGAP35, HRH4, NRSN1, ATP6V0E2, MPC2, PTPRN, KASH5, SLC4A2, CALM3, HIF3A, AKT1S1, CSF1, ATXN1, RSPH6A, CD34, GHITM, MARK1, RUNDC3A, SLC25A26, SEMA3F, RBM5, TMEM101, KLHDC10, FLT3LG, IRF2BP1, RHBDD1, RPS11, SKAP1, OXCT2, GRN, PXK, CDKAL1, TEAD2, PELI2, GK5, CAMKV, ADAT2, C19orf73, ARHGAP15, PIGF, RCN3, DMPK, NEBL, GIMAP2, ARGLU1, ABCB6, NT5C1A, DCDC2, FIGN, IMPACT, SCAMP2, TRAIP, ZNF407, TMEM39B, CASKIN2, GOLGA4, PPFIA3, PEF1, AIG1, RAPGEF6, SIX3, ARMC3, ISLR, YTHDF3, NFASC, MLLT10, BLID, TBC1D17, G6PC3, DCAF6, PRKACB, SLMAP, WDTC1, BMP8A, FLNB, SF3B1, FBXL17, TMUB2, GOLM1, CABYR, SLC17A7, HCRTR1, TMCC2, TMEM176A, ZNF536, SLC25A13, GCC1, PEG10, FABP3, NOSIP, TRAF3IP3, CSRNP3, PPP1R3B, ADSL, ASTN1, SDHAF3, LAPTM5, SDCCAG8, PTPRM, GNAI2, EGLN3, VTA1, C19orf12, KLHL7, TAF4B, HP, MMP16, BLZF1, MST1R, HEYL, SPAG6, TTLL7
Column: 13059_2023_3142_MOESM1_ESM.xlsx-Table_S22-Gene
Caption: We applied this method to context-matched H3K27ac and chromatin accessibility profiles across **1**  Additional file 1: Supplementary Tables 1-26

Genes (59): TMEM218, ROBO4, MSANTD2, SNX10, SLC37A2, EI24, BCL11A, PCLO, PITRM1, DDX59, PAQR3, TNNT2, CHEK1, ROBO3, ACRV1, ASCL5, PKNOX2, STT3A, EGLN3, NRGN, ELAVL2, PRDM8, ZNF804A, ELAVL4, PATE3, TNNI1, FYRD1, NPAS3, HEPACAM, PAPOLG, KIF14, PATE2, JAZF1, AKAP6, SIAE, SPA17, AGBL4, FEZ1, CACNA1S, IGFN1, AKR1E2, PATE1, VSIG2, CCDC15, VRK2, PFKP, FANCL, TMEM9, HYLS1, GABRA4, KIF21B, PKP1, GABRB1, CAMSAP2, ESAM, SKAP2, HEPN1, PATE4, KLF6
Column: 13059_2023_3142_MOESM1_ESM.xlsx-Table_S23-Gene
Caption: We applied this method to context-matched H3K27ac and chromatin accessibility profiles across **1**  Additional file 1: Supplementary Tables 1-26

Genes (58): HAPSTR1, SLC37A2, ESAM, USP7, CHEK1, CIITA, FYRD1, TOMM7, ROBO4, ELAVL4, EMP2, METTL22, SCN3B, KLF6, ATF7IP2, TRIM9, CARHSP1, ABAT, PATE2, HEPACAM, ACRV1, SIAE, PITRM1, NUBP1, SKAP2, SPA17, PMM2, PKNOX2, PYGL, LAMA4, STT3A, GRIN2A, TMEM218, HEPN1, PATE4, POLDIP3, SNX10, GPM6A, TVP23A, AKR1E2, JAZF1, TCF20, PFKP, CACNA1C, TEKT5, HYLS1, TMX1, FEZ1, RRP7A, VSIG2, AGBL4, EI24, GRAMD1B, MSANTD2, CCDC15, ROBO3, NRGN, TMEM186
Column: 13059_2023_3142_MOESM1_ESM.xlsx-Table_S24-Gene
Caption: We applied this method to context-matched H3K27ac and chromatin accessibility profiles across **1**  Additional file 1: Supplementary Tables 1-26

Genes (85): LAMA4, POLDIP3, TNNT2, RRP7A, ROBO3, CHEK1, CAMSAP2, KIF21B, ACRV1, TEKT5, GRIN2A, VSIG2, HYLS1, PKP1, CARHSP1, PAQR3, CIITA, FYRD1, PATE1, AKAP6, ROBO4, PCLO, METTL22, EI24, PYGL, HEPN1, PATE2, GABRA4, PFKP, FEZ1, PATE4, PAPOLG, HAPSTR1, AKR1E2, SKAP2, TOMM7, AGBL4, FANCL, ZNF804A, PATE3, NPAS3, TMX1, USP7, CCDC15, PRDM8, PMM2, ATF7IP2, TRIM9, CACNA1C, GABRB1, MSANTD2, NUBP1, TMEM218, TMEM186, ASCL5, SIAE, SCN3B, PITRM1, KLF6, SLC37A2, GRAMD1B, NRGN, VRK2, KIF14, CACNA1S, EGLN3, TMEM9, IGFN1, SNX10, TNNI1, GPM6A, ABAT, EMP2, STT3A, JAZF1, TCF20, SPA17, DDX59, HEPACAM, PKNOX2, TVP23A, ELAVL4, BCL11A, ESAM, ELAVL2
Column: 13059_2023_3142_MOESM1_ESM.xlsx-Table_S25-Gene
Caption: We applied this method to context-matched H3K27ac and chromatin accessibility profiles across **1**  Additional file 1: Supplementary Tables 1-26

Paper: PMC10759394
